Paper: PMC6399968
Gene lists read by software from the paper's tables and supplementary files (Rummagene). Names were converted to human gene symbols, whatever the organism studied; row order is not kept.

Column: 12864_2019_5558_MOESM3_ESM.xlsx-Supplementary_Table_2-Unnamed_1
Caption: stage if present in at least 75% (or two of three) samples (Additional file **3**)  Supplemental Tables (XLSX 274 kb)
Genes (94): PIP4K2B, CCDC60, SLC25A13, DEPDC4, DEUP1, SLC25A4, PPARGC1A, MCL1, CD99L2, DSE, GCLM, ZNF664, LRP1, CFAP69, WDR72, CRMP1, PRKACB, DNAJC5B, BEST3, FBF1, EXOSC10, ADAMTS17, RCN1, OR1C1, CD80, SMCO1, ASB10, HLA-DOB, DYNLT2, HIPK1, CLCC1, FRYL, SPG11, SLC4A1, CCDC88A, CD96, TMEM106C, GSTCD, CD8B, ANXA8, SSX2IP, TK1, SPIRE2, EREG, FAM3C, CRTAP, CFAP47, SLC2A1, LYNX1, FAM8A1, WNK2, HACD1, STAB1, STAU2, APOE, NHERF1, NOL3, LAMP2, PTGS2, COL1A2, UBL3, LPCAT3, NEMF, MFN2, VARS1, DDX31, SDCBP, SLC39A14, FANCA, CDC20B, KY, CSGALNACT1, PRDX2, NBPF3, SLC34A3, THRA, KLHDC7A, PHB1, PIGX, ZNF740, IZUMO1, PHF20, NNMT, PTPRF, OSGIN2, SLC20A2, EHD4, DPYSL3, KLK4, INPP5A, ASPG, DGKA, IRF6, DOCK5

Column: 12864_2019_5558_MOESM3_ESM.xlsx-Supplementary_Table_2-Unnamed_10
Caption: stage if present in at least 75% (or two of three) samples (Additional file **3**)  Supplemental Tables (XLSX 274 kb)
Genes (192): FTSJ1, CTBP2, NEK6, ZNF334, LYN, ERLIN2, KDM4B, BCAS2, SERAC1, PDZD2, EPS15L1, GNAQ, ECPAS, AK4, ARLN, LDLRAD4, SCN3B, TMC7, ZFHX3, STMN1, CHMP4A, HCFC1R1, CPT2, WDTC1, GNPNAT1, PET117, ACOXL, CALD1, BABAM2, TUBB2A, ZNF383, PPIC, TMPRSS3, KPNA4, RAP2C, SFXN4, CLCC1, SAMM50, S100A10, PGAP1, RBCK1, DDX52, CD53, GCLC, MXRA7, ST6GAL1, DGCR2, WAS, ITM2B, EFNA1, ATP11B, GPT2, CLCA4, FBXL15, SUMO3, TPM4, DAZAP1, NDUFA8, TSHZ2, ATP2A1, LRP2, ANPEP, RBMS1, TRIOBP, SERBP1, MALL, SHLD2, BCAT1, TMTC4, TSLIG3B, RAB18, B3GALNT2, DCTD, NADK, CXADR, TELO2, POLR1G, DCUN1D4, PRXL2A, YME1L1, SERP1, LYRM7, FANCD2, KHSRP, SLC16A11, ATP6V0A4, POLDIP2, ELOVL6, GLDC, FOXF1, FBLN1, PVALB, AKAP12, TRIM8, ATP6V1C1, SH3GL3, RAP2B, ERG28, GATA3, EPPK1, WWP1, WDR90, STS, DBN1, RFLNB, GASK1A, SUSD2, PRORP, PACSIN2, MUSK, LETM1, PYGO1, ATP6V1A, SULF1, G3BP1, AGFG1, TBL2, PROM1, PRIM1, SVIP, GTF3C4, SPIN4, MICALL1, LGR4, RBAK, APRT, PELP1, DNMT3L, ANKS1A, MRPS18A, ATP11A, SLC7A2, SLC12A3, KIF26A, MCM10, FNBP1L, UTRN, GIMAP2, PFAS, SNAP23, NCLN, FGFR3, LRFN4, NTPCR, MTHFD1L, MPHOSPH8, COL9A3, RNF39, SLC4A11, FCRL5, EPS8L2, SAP25, CENATAC, AIF1L, COBL, RASGEF1A, TNRC6C, GART, NUB1, TFCP2L1, ZNF74, GM2A, RDH13, UQCRB, EPB41L1, OLA1, TPI1, PGRMC1, METAP1D, PTGES, NDUFA9, FGF13, PIK3R2, CHCHD10, TIA1, KXD1, MTX1, GNG10, EPHA5, ATE1, PSAT1, DEPTOR, LEPROTL1, PLS3, GSTK1, HIF1AN, AIRIM, GPRC5A, ADGRG5, MDC1, BORCS8, AHNAK

Column: 12864_2019_5558_MOESM3_ESM.xlsx-Supplementary_Table_2-Unnamed_19
Caption: stage if present in at least 75% (or two of three) samples (Additional file **3**)  Supplemental Tables (XLSX 274 kb)
Genes (84): AASDH, ESCO1, CAPRIN1, CSPG5, BPNT2, DHX33, DMRT3, GNAS, GABARAPL1, SLC60A2, KIF3A, SIRAL2, DNAJC10, NARF, FAM53A, SLC27A1, RRM1, NUDT9, NUDT1, MAP2K4, KHDC1L, PDHB, NDUFAF7, CERS6, KNOP1, CTDSPL2, FUBP1, IFFO1, NKRF, WDR3, SLC6A19, CHIC2, FRMPD1, ZKSCAN1, MCAT, SLC30A5, PLAGL2, TPI1, EIF3J, ANGEL2, NLRC4, RABEPK, VPS54, CHD6, RPAIN, DPYSL4, SSU72, ZNF34, NCOA2, PRP4K, TMEM33, TIMM8A, SRSF1, AUNIP, BCL2L14, SLC39A2, METAP2, NOM1, RUNX3, UNC5C, GID4, OAZ2, SP1, CHML, ARHGEF2, SNCAIP, RPS6KA3, CAMTA1, LARP7, CRCP, CPSF6, SPIN1, EIF3B, TAF9B, SLC25A17, RASEF, MANBAL, ATP1B1, SLC35F3, NAA40, TMEM80, FRYL, AP3M1, UBE4A

Column: 12864_2019_5558_MOESM3_ESM.xlsx-Supplementary_Table_2-Unnamed_28
Caption: stage if present in at least 75% (or two of three) samples (Additional file **3**)  Supplemental Tables (XLSX 274 kb)
Genes (318): ABHD12, AP2M1, ATP5IF1, NKAPD1, MCM7, VCP, MBLAC1, MED28, BRMS1L, TIMM9, POMP, IPO7, YPEL2, CD55, CACYBP, RPS19BP1, WDR4, UBA2, TERF1, STYX, RTCB, PRELID1, NR2F6, TIMM17A, DTYMK, TYW3, POLRMT, ZMYM1, SNRPD2, MRPL52, ZPR1, TSR3, CHTOP, PLA2G12A, UBE2B, MFSD1, HAUS2, RBIS, DPM1, RPL27A, MPZL1, EXOSC8, SRPK2, DPH3, RBBP6, SENP2, NDUFA6, ZNF668, KLF10, CSTF3, FBXO42, CCDC34, IL1RN, SAR1B, PLPP1, RPP25, SUPT4H1, PTP4A1, SNX6, SRA1, MESD, GPSM2, SURF2, NDUFC2, FAM53C, LYRM1, CYCS, RAB10, TPT1, EWSR1, CAPZA1, DCTN2, FAM117B, IGF2BP1, CBX3, PARP2, HSPA9, PRKCI, GRPEL1, ADNP, YY1, INTS6, SRSF3, SMG5, ALYREF, NUFIP2, ARIH2, ALG5, NDUFAF8, BRD8, SLTM, IST1, UQCRH, UBE2F, DCPH1, UQCR10, GATC, SYNCRIP, SOD2, RBM39, TBC1D13, CHMP5, MAPK1IP1L, RPS25, CEP63, FADD, METTL1, CCT6A, MCM10, RPRD1B, KLF5, DIABLO, ANAPC16, NAA50, PSMD12, ATP6AP2, MBD6, PIK3CB, PGAM1, MDM2, MATR3, HMGB1, PHTF2, NOP58, TXNL4A, XRCC5, DIAPH1, GPX1, F11R, YOD1, GAK, NDC80, MRPL15, MEA1, CUL5, NUP50, EIF4E2, SPTLC2, NASP, MYO1B, TIMM13, RPS11, MTERF4, RNF207, HAUS1, FBXO31, SETD1A, FSAF1, CHD2, SLC2A3, MACROH2A1, MRPS17, PUM1, TIMM10, EIF4G3, ARPC5, GPANK1, CENPF, LRRC1, RBM25, NMD3, HMMR, FARS2, DDX23, PRR13, RTF2, PRPF31, SMC1A, AJUBA, PRDX1, ILF3, COX11, C1D, NUDT5, MGAT2, MPHOSPH6, AFG3L2, PMPCB, ATP5F1E, WDR6, CMSS1, ISCA1, SMARCE1, GRWD1, PAFAH1B1, ZNHIT2, UQCRC2, TAF1D, NUP43, CIAO2A, FRMD4B, NUDT4, LARP6, TRRAP, STX3, RRP36, AARS2, SLC25A3, TDP2, ABRAXAS1, POLE, PLIN2, SAC3D1, AAMDC, DPPA2, CENPW, UCHL3, C1orf216, VPS33B, PTPN2, DONSON, SERBP1, C10orf88, PSPC1, MRPS14, CFAP251, LIN28B, TRIAP1, EIF2B2, SUPT7L, COQ4, SWAP70, PPID, SSR1, SOAT1, HOOK3, STK17A, U2SURP, SPCS3, RPS18, CANT1, NARS1, RFK, ARHGAP5, MRPL9, RPS24, NUDC, TRAPPC3, MAU2, MALSU1, MTF2, WDR5, SMIM20, RTN2, MRPS15, UPF3B, FOXH1, TMA7, XPNPEP1, ATP6V0E1, SBNO1, GOSR2, DNAJC2, TATDN1, PPHLN1, KARS1, GHITM, ZCCHC10, MRPS28, GLUL, HNRNPAB, TAF11, ZCCHC7, COX16, TMEM135, GUSB, FOCAD, MUL1, BAZ2B, DNAJC15, RPL23, FRMD8, BPNT2, CCNC, ANP32B, CENPC, FNTA, TRAPPC11, EIF5B, EYA3, NDUFB6, DERL2, WDR82, POLR2K, CDIPT, DDX3Y, LSM5, KRT10, TMEM33, SLIRP, TNIP2, GTF2A1, WDR43, TARS1, UBE2V2, PIN4, MRPL47, SAFB, NAXD, GADD45GIP1, MRPS12, THUMPD3, UBAP2, DENR, ATP5MK, METTL23, UTP15, ACSL3, ITM2B, SGTA, DUS3L, GTF3C6, TGIF1, MRM2, DEF8, MFF, RAB11A, SURF6

Column: 12864_2019_5558_MOESM3_ESM.xlsx-Supplementary_Table_2-Unnamed_37
Caption: stage if present in at least 75% (or two of three) samples (Additional file **3**)  Supplemental Tables (XLSX 274 kb)
Genes (165): MPLKIP, ZNF789, RBM28, PUF60, SAR1A, RSRC2, U2SURP, TSLIG2, TSPYL6, SLC8A1, ZNF670, ATP6V1D, NONO, PNO1, CDV3, RPF1, AP4B1, THRAP3, CENPF, HIPK3, NOL9, EIF2S2, NOL11, IMP4, LSM12, CCDC30, SENP5, PRAMEF11, TAF7, PRKAA1, NFYA, SIAH1, RSL24D1, ZNF655, ADIPOR2, NKIRAS1, PQBP1, PDCL, GNL2, TRA2A, SAP18, ZNF502, RAP1GDS1, TIAL1, PAPOLA, PNMA1, PNN, EMC4, NMNAT1, DYNLL2, MRPL16, EBNA1BP2, PNRC1, MAT2A, ZSCAN4, TRA2B, LLPH, MTF2, DHX15, MED17, ATF7IP, ZNHIT6, TP53RK, ATG3, SNRPB, DDX3Y, SUPT4H1, PSMA3, ZNF622, CHD1, ZIK1, SRSF2, TMEM167A, C2orf69, MRPS15, TAF13, TRIM61, ATG12, PTPN12, CALU, EIF1B, GTPBP4, BTG1, PTPN2, MED19, KIN, ABCF1, EIF3I, CRIPT, FUBP1, MED31, ZNF410, ZFAND5, ORMDL3, PSMB1, H2AZ1, RNF19B, ZNRD2, RAMAC, CDC26, CWC15, UBN2, ZNF823, PPIE, NOLC1, SIRT1, SNRPA1, GPATCH3, IER3, MINDY3, POLR1C, CCT5, BMP6, RAB3IP, MARK3, DNTTIP2, RBM39, PPIG, KLHL11, GTF2A2, ING2, MATR3, FUS, FBXO5, GET3, MAGEA4, ARRDC2, SELENOM, SNU13, FBXW7, THAP12, MOSPD1, DDA1, ZNF614, EIF3M, SLC16A6, NFYB, TPRKB, MCL1, MFAP1, KIAA1191, SUB1, LUC7L2, EIF3J, C19orf53, KRABD1, GLS, SNRNP40, EIF4A3, SKA2, TIPIN, TOX4, UTP25, CCNE1, YTHDF3, SLC2A3, ATG5, MED7, TOMM20, CCSAP, CLPP, RBM14, ACSM3, NF2, C1QBP

Column: 12864_2019_5558_MOESM3_ESM.xlsx-Supplementary_Table_2-Unnamed_46
Caption: stage if present in at least 75% (or two of three) samples (Additional file **3**)  Supplemental Tables (XLSX 274 kb)
Genes (32): IRGQ, RTN3, TRAM1, SARNP, CNNM2, NPHP1, USP2, NUP58, HNRNPC, API5, CCDC174, PCGF5, SRSF9, PER1, EXOSC1, SPATS1, HSD17B3, GPATCH11, CLC, ZNF548, PPM1M, FOXG1, HBS1L, C2orf76, LINS1, PCDH9, PALS1, WDFY2, FUT8, DCAF4L2, SYCP1, PPP4R3B

Column: 12864_2019_5558_MOESM3_ESM.xlsx-Supplementary_Table_2-Unnamed_56
Caption: stage if present in at least 75% (or two of three) samples (Additional file **3**)  Supplemental Tables (XLSX 274 kb)
Genes (202): SLC25A37, CLDN23, CHRDL1, KCNJ1, TECRL, ZFP14, CHDH, MTMR4, ZNF462, ARL4C, STOX1, ZFP69, PDIA6, LOXL1, USP31, ZCCHC2, CYP2A13, PTK7, LMO1, GPRIN2, DNAH10, IFT25, USP42, PTTG2, CCDC181, FOXRED2, PTGER3, SGSM1, YY1, HELLS, IQGAP1, BLOC1S3, PPIL6, GON4L, ZNF3, CD1E, RAB3GAP2, AHCYL1, RBM18, CDH4, GBF1, MYH3, TFAM, HEATR6, RMND5A, RAB20, LRCH3, ABTB3, RIPOR3, TULP4, CPS1, METTL17, RBM15, MGRN1, LRRC69, EHMT1, FBXL18, LMO7, TULP3, ADGRA3, RNPEP, ATXN3, FAM229A, URI1, N4BP1, MED17, VRK3, PRDM10, EVI5L, CAMK2A, PTCRA, SQSTM1, SEC14L1, WASF2, PHF20L1, PDE4A, RAB28, FECH, ELL, DDR1, BCORL1, HIPK2, SAP30, TOB2, ARMH3, ZBED3, TIFA, MAP4, BNIP1, P3H3, NET1, SIRT3, MYLK, ALDH6A1, MSL3, GPR137B, PXK, ZNF136, MFHAS1, PAG1, TRMT6, TGM4, FRMD5, SLC38A7, WDR48, PDLIM3, PFDN5, SIRAL1, KCNJ11, BANK1, UBN1, TMEM97, WDR19, TMED4, SRGAP1, ARMC8, CPM, TMEM237, ZFHX2, OSBPL10, SH3BGRL3, FOXP1, RNFT1, SALL2, BCLAF1, FCHO1, DDX11, TMED5, CFAP96, PPP1R3D, THY1, SLC25A48, PNMA8A, LMOD3, CHD4, DDX28, SLC3A1, MMAA, ZSCAN2, ZCCHC13, MYO1H, OGG1, RHBDL3, INSL3, SLC26A2, PARD3B, NCF4, CTNNBIP1, BACH2, SRP72, RSPO2, ALG10B, ATAD3C, NKTR, SYNCRIP, STPG1, CLDN15, PDE9A, NLGN2, MRO, MPC2, PPP1R35, C5orf58, POGLUT1, TFE3, COPA, VIM, GAREM2, KCTD17, SSH1, OSBPL8, TRIM62, EPG5, RPH3AL, FAHD2A, SP1, NRG1, LDHC, MRS2, ACTR6, PARD6G, TM7SF3, R3HDM2, WASL, RCC1L, MDFI, GPC1, CRABP1, MTUS1, RBFOX3, MBD6, PAQR9, SNAP29, SHISAL2A, SNPH, ITIH5, ADAMTS7, TIMD4, TAB1, EPB41L2, RPA4, PRND

Column: 12864_2019_5558_MOESM3_ESM.xlsx-Supplementary_Table_3-Unnamed_3
Caption: stage if present in at least 75% (or two of three) samples (Additional file **3**)  Supplemental Tables (XLSX 274 kb)
Genes (38): CRIP1, COX5B, STAT3, EIF4E, HSPA9, NARS1, PGAM1, RPL23, HDAC2, EIF4G3, EIF4E2, BCAT1, H2AZ1, C1QBP, EPCAM, CYCS, FABP5, TFRC, DCTPP1, RPL27, RRP1B, DSP, GART, TP53, RUVBL2, RPS15A, SLC2A3, TPI1, PFAS, TXN, ATP5IF1, MYC, PROM1, CIAO2A, SNRPD2, MDM2, NOP58, RPS16

Column: 12864_2019_5558_MOESM3_ESM.xlsx-Supplementary_Table_4-Unnamed_1
Caption: stage if present in at least 75% (or two of three) samples (Additional file **3**)  Supplemental Tables (XLSX 274 kb)
Genes (61): CHD1L, PIAS2, SIRT1, HDAC3, CHD1, NCOA1, YY1, KDM6B, EED, SUZ12, BPTF, PRMT5, NCOA6, UBE2B, DZIP3, CTCF, SETD5, ASH1L, MBD2, PCGF5, BRD8, BAZ1B, PHF5A, UBE2A, HAT1, RNF20, SMARCA2, MBD4, ING2, ILF3, CBX3, PHF6, USP16, TRIM27, FBL, MACROH2A1, MYC, PBRM1, SAP18, SETD4, ING4, AURKA, HDAC2, EZH2, KDM5B, CBX1, RING1, MTA1, HDAC9, SMARCA4, BRD4, CHD6, KAT7, KMT2C, CTBP2, USP22, PCGF1, WDR82, BMI1, PIAS1, KMT5B

Column: 12864_2019_5558_MOESM3_ESM.xlsx-Supplementary_Table_4-Unnamed_3
Caption: stage if present in at least 75% (or two of three) samples (Additional file **3**)  Supplemental Tables (XLSX 274 kb)
Genes (54): ESCO2, PRMT1, DNMT1, DOT1L, UBE2I, CHD8, KDM1A, CBX5, BRWD1, ZMYND8, CHD7, KMT5A, KMT2E, HINFP, SETDB2, BRDT, PHF3, UBE2D2, BAZ2A, CHD4, MED1, BAZ1A, BRD2, ARID1A, PHF7, HDAC8, MBD1, ING3, SETD1B, CARM1, SPEN, BRD7, BRPF1, NSD1, ATF2, ACTR5, PHC1, SMAD1, CHD2, WDR11, ASXL1, AURKC, BRWD3, KAT8, HDAC1, KAT6A, CTBP1, PCGF6, SETD6, BAP1, MYSM1, NSD2, UBE2D3, RPS6KA3

Column: 12864_2019_5558_MOESM3_ESM.xlsx-Supplementary_Table_4-Unnamed_6
Caption: stage if present in at least 75% (or two of three) samples (Additional file **3**)  Supplemental Tables (XLSX 274 kb)
Genes (24): HDAC2, SMARCA4, SMARCA2, RING1, TRIM27, YY1, PRMT5, PBRM1, CTBP2, WDR77, BPTF, BRD8, USP16, EZH2, AURKA, UHRF2, CBX3, UBE2A, BMI1, RCBTB1, HDAC3, MACROH2A1, AEBP2, CTCF

Column: 12864_2019_5558_MOESM3_ESM.xlsx-Supplementary_Table_4-Unnamed_8
Caption: stage if present in at least 75% (or two of three) samples (Additional file **3**)  Supplemental Tables (XLSX 274 kb)
Genes (25): SETD3, PHF6, CHD6, RNF20, PCNA, MBD3, NCOA3, KMT2C, KMT5B, KAT7, BRD4, PCGF1, ASH1L, SETD5, RBBP7, SUZ12, PHF5A, NCOA6, PCGF5, CBX1, ING4, KLF5, KDM6B, USP7, USP22

Column: 12864_2019_5558_MOESM3_ESM.xlsx-Supplementary_Table_5-Unnamed_8
Caption: stage if present in at least 75% (or two of three) samples (Additional file **3**)  Supplemental Tables (XLSX 274 kb)
Genes (44): RPS6, SDE2, SLC25A44, EXO1, SLC16A1, DUSP12, RNF113A, TMCO1, UBE2T, SRP9, RBBP5, DUXA, S100A11, APEX1, SUPT4H1, MCL1, H2BC21, SF3B6, H4C3, CHTOP, CCSAP, RGS2, TPM3, CACYBP, RFC3, RHOA, F11R, GLUL, RBM8A, TFB2M, KDM5B, TRMT112, PSMB4, POLR3C, PFDN2, COA6, MRPS21, RBM34, ARF1, TIMM17A, CCT3, MRPL44, ILF2, LYSMD1

Column: 12864_2019_5558_MOESM3_ESM.xlsx-Supplementary_Table_5-Unnamed_16
Caption: stage if present in at least 75% (or two of three) samples (Additional file **3**)  Supplemental Tables (XLSX 274 kb)
Genes (183): SLIRP, DPRX, COX7B, NCBP2, YRDC, RRM2, PDCL, RPA2, RFK, CWC15, ABCF2, PAIP2, ATP6V1G1, CENPW, TIMM10, NXT1, TOMM6, PHF5A, PLIN2, EIF3K, CHCHD2, UBE2G1, CCT2, MAD2L1BP, STRAP, NUDC, POLE3, PDCD2L, EBNA1BP2, ZNF830, UBL5, DDX21, SNRPB2, GHITM, NELFE, MAGEA12, PSPC1, TAF11, AZIN1, POLR2C, BIRC5, MRPL20, HJURP, ZNF593, DDX39A, RABGEF1, DNAJA1, NDUFB7, SURF2, EMC7, NIP7, TXN, CTSV, RRS1, ING2, DDX47, RPS25, H3C4, ATP5IF1, TMEM126A, DKC1, EIF1AD, MRPL14, ARL6IP1, GTPBP4, NOLC1, AHSA1, PAK1IP1, CHMP1B, PSMB3, NDUFA1, ERH, EIF5A, CDV3, ORMDL2, RPLP2, UBXN1, ODC1, EIF3I, SLC2A3, LGMN, LYAR, SNRPC, SERINC1, LAMTOR5, TRMT10C, OST4, CIAO2B, PSMB5, RPL36AL, HCCS, YJU2, CSNK2B, SPMIP9, UQCR10, MMADHC, POP7, THAP1, TIMM8B, UQCRH, TAF9, PARD6B, RPL11, COX6B1, FAM162B, PBDC1, ALDOA, HSD17B10, NDUFAB1, UQCRQ, ROMO1, MED10, PLEKHB2, RNF11, NOP10, BRIX1, TIMM10B, TMEM41B, ZWINT, PSMD8, FRG1, TFAP2C, PNN, TSFM, COX8A, POLR1C, CRKL, EZHIP, NGDN, ZNF394, LTV1, LSM1, C14orf119, CDK1, PMAIP1, RABIF, HSPA5, FAM32A, SNRPD2, TUBA3E, H2BC5, PNP, AP2S1, FASTKD5, CNBP, HYLS1, TXN2, KANSL2, TMEM208, UBL7, MRPS34, MRPL16, PSMB7, CUL2, NUCLEOLIN, TTC1, MRPL18, ZNF622, YWHAQ, TRIAP1, WDR43, ZFAND2A, CASP3, MFAP1, DPM1, SRSF7, ARL8B, RPL35A, PAFAH1B2, ZNRD2, ELOB, SLC35F2, ABT1, TIMM23, DNAJC15, HMGN4, PSMB1, RPL27, STOML2, POMP, CSTF2, LDHA, CKS2

Column: 12864_2019_5558_MOESM3_ESM.xlsx-Supplementary_Table_5-Unnamed_24
Caption: stage if present in at least 75% (or two of three) samples (Additional file **3**)  Supplemental Tables (XLSX 274 kb)
Genes (115): PTMA, PRDX1, NDUFB10, RPS11, CDC20, SAA1, SLC3A2, RPL8, SERTAD1, PPP1R15A, FOXR1, FBL, PDRG1, SNAI1, SLC34A2, SLC25A5, FAU, RPL10L, SRSF1, C19orf53, CCNB1, EBP, PHOSPHO1, SLBP, ACTL8, CFL1, PIM1, RPS16, ZNF296, GPX1, NOSIP, AKIRIN2, GADD45B, H3C3, NFKBIA, C1QBP, PLK1, AURKAIP1, EIF6, NUDT16L1, HSPB1, SH3BGRL3, PFKFB3, RPL35, GET3, ELOF1, TIMM13, ZP2, CDC37, EEF2, ZP1, MRPL12, TPRX1, POLR2E, NDUFB11, PRDX5, TFPT, ENO1, IER3, WDR45B, LSM10, RPL36, ATG101, UXT, CDCA8, LMAN2, GRPEL1, RRP9, FAM151A, VKORC1, SOX15, TUBB4B, CLPP, PSMC4, ARGFX, MYC, OAZ1, MFSD2A, UBE2C, SF3B5, PLIN3, PRAP1, UBXN11, RPS14, HIGD2A, RPS5, TNFSF9, NOP58, PABPN1L, MRPL41, NPM3, KIF2C, SNAPC2, SERTAD3, SRSF2, PSAP, ADRM1, NXF1, ACTB, RBM42, EIF3G, IL17B, NCBP2AS2, PFN1, BSG, KLF17, ARL4D, RNF181, CDK2AP2, POLR2L, GPATCH3, VCP, PQBP1, ALPG, IMP4
